Gene lists read by software from the paper's tables and supplementary files (Rummagene). Names were converted to human gene symbols, whatever the organism studied; row order is not kept.

Genes (276): PRKCZ, ID1, STK32B, WFS1, DMTN, SIM2, ADRA1D, SVIL, DPT, SMO, PTGIS, LCLAT1, HS6ST1, PRUNE2, MEOX2, ADGRG1, MELTF, HTRA3, CRELD1, HHIPL2, PTGDS, RASGRP3, ARRDC4, AR, CD151, SEMA6D, KLF5, GPRC5A, MFGE8, STAC, HAPLN3, FBN2, AGT, SYNDIG1, A2M, POU2F2, HLA-B, SP9, LIMCH1, XRRA1, TRO, CADPS2, FGFR2, CTSK, GPX3, NRP2, B4GALT6, MC4R, BCL2L11, SEMA5A, MASP1, ITGB2, HDAC9, SERPINE2, CERS4, GPC1, NDNF, CD9, COMP, GNG2, CMTM1, SHANK3, GGT5, LTBP1, SLC37A1, LRRC37A2, NPTXR, SMOC2, ADIRF, LY6K, OSR2, GALNT1, EMILIN1, NDRG4, FIBCD1, HLA-F, NTN1, SYAP1, PEAR1, ISLR, ABI3BP, HCLS1, LGR4, SHISAL1, DRD1, PRIMA1, TRPV2, GRID1, PENK, TPPP3, SUSD5, PRG4, MAP6, SCARA3, FOS, SLC1A3, CCZ1, PLEC, RGS11, SFRP1, DAPK1, CCDC85B, EMCN, LDLRAD4, KDM5C, SYPL2, FGF13, C5AR2, TAFA5, NPIPB15, CPXM2, FGL2, VEGFB, NCAM1, SYNGR1, PLAG1, RARB, SLC40A1, NMNAT2, CSGALNACT1, AQP1, LRFN5, POU6F1, IL33, SORBS2, CPA4, GBP3, SH2D4A, CFB, AARD, DMKN, ZMAT4, FGFRL1, WNT2, BEX4, ARHGEF4, SPATA22, SERPINB7, IFI44L, KRTAP1-5, COL15A1, B3GNT5, GUCY1B1, GSG1, RHOD, HLA-DMB, OAS1, CLU, STMN3, GULP1, MRAP2, KCND3, EPHX2, WFDC1, RBPMS2, SGCA, GALNT15, MCAM, MFAP4, PAX9, SAXO2, CLEC11A, NLGN1, PCP4, SBSN, STMN2, SERINC2, ABCA9, LMF2, RXFP1, CES1, GAD1, GDPD5, SUSD2, FBXO41, EPHA3, PUDP, DUOX1, ADD2, HPCAL1, MYOCD, TSPAN8, SLC6A15, ADAMTS1, OLFML2A, CHI3L1, PRRX2, PCDH1, IRAG1, PCDH7, MCC, MAFB, NOVA1, NR4A1, PRKX, CREB5, PI16, NGFR, HYAL1, LBH, CPXM1, ACKR3, GEM, C2, PCDH10, ID4, CLEC14A, C1QTNF3, DUSP4, MYO15B, TMEM150C, NPAS1, HLA-DRB5, F2R, FGD6, RPH3AL, LIPG, NPDC1, PRELP, ATF7IP2, DCHS1, CAVIN2, PLEKHA6, CLIC3, SFRP2, AMPH, FHAD1, PCSK9, CSF1, ETNK2, FUCA1, ZFAT, DCLK1, PLPP2, CD74, MDC1, KLHL17, DPYSL4, PTGES, PTH1R, PTGER3, CRIP2, CHPF, TMTC1, NPIPA2, WNT5B, EPAS1, METTL27, DISP2, PALM, RGL3, STS, ANGPT1, ARHGDIB, F3, KLHL13, OXTR, CD109, VASN, CYP3A5, IGFBP5, SCUBE2, STC2, PTPRN, ZNF536, ABCA8, AGTR1, COL6A6, NPIPA5, NOG, FGF9, EYA2, PCOLCE2, DPP4, DEPTOR, EFEMP1
Column: supplementary_table_siii_final_dez134.xlsx-Sheet1-Supplementary_Table_SIII_Differentially_expressed_genes_for_f-HM1_f-_HM2_versus_f-KS1_f-KS2_fibroblasts_See_also_Fig_2
Caption: KS, while only 8 upregulated and 3 downregulated genes were X-linked genes (Fig. 2B; **Supplementary Table SIII**)  Click here for additional data file

Genes (281): CMTM1, VASN, NPIPA5, MFAP4, GRID1, PI16, TXNIP, PTH1R, RASGRP3, ABI3BP, SORBS2, C2, IRAG1, OLFML2A, SP9, NDRG4, MCAM, LGR4, PCDH10, PCDH1, LRFN5, CLEC14A, ID4, RHOD, DAPK1, CAVIN2, COMP, EMCN, LY6K, SLC6A15, FGF13, ID1, HYAL1, CRIP2, DCLK1, SPATA22, CRELD1, LTBP1, SEMA6D, RBPMS2, CREB5, SLC37A1, GEM, FBN2, LIMCH1, CHPF, KLHL17, PUDP, SLC1A3, CSGALNACT1, TRPV2, PTGDS, KLF5, PLEC, ETNK2, ACKR3, SPON1, PCDH7, EMILIN1, NOG, WFS1, FGD6, AR, AGTR1, NGFR, PRRX2, CD109, LCLAT1, SAXO2, IFI44L, NCAM1, COL6A6, AGT, BCL2L11, FGL2, WNT5B, PALM, ARRDC4, HTRA3, SYAP1, PLEKHA6, GPX3, NPIPA2, COL15A1, DISP2, SFRP2, SCARA3, HDAC9, HLA-DMB, VEGFB, PCSK9, PLPP2, FGF9, STMN3, DMKN, AMPH, SVIL, POU6F1, NOVA1, PRKCZ, ADD2, PTGIS, NPAS1, MAP6, ZMAT4, KLHL13, DEPTOR, NPTXR, SYNDIG1, EFEMP1, MASP1, FIBCD1, NRP2, SMO, HLA-B, SFRP1, LRRC37A2, NPDC1, LIPG, B4GALT6, OAS1, GGT5, CADPS2, DPYSL4, HCLS1, PEAR1, SERPINB7, CES1, RARB, PTPRN, GPRC5A, PRKX, ABCA9, F3, PAX9, CSF1, CRIP1, PTGES, CD151, DPT, NTN1, C1QTNF3, STC2, METTL27, MC4R, DUOX1, DCHS1, KRTAP1-5, SHANK3, SERINC2, C5AR2, ADGRG1, FBXO41, WFDC1, PTGER3, LDLRAD4, CPXM2, MCC, HAPLN3, AARD, FGFRL1, NR4A1, DUSP4, TRO, HPCAL1, EPAS1, PRUNE2, HLA-DRB5, XRRA1, CD74, EPHA3, A2M, CLIC3, MAFB, HHIPL2, EYA2, DRD1, GDPD5, MELTF, GAD1, SIM2, CLEC11A, SH2D4A, RGS11, HLA-F, OSR2, PRG4, STS, STAC, MFGE8, FOS, KDM5C, HS6ST1, ANGPT1, RXFP1, SYNGR1, PCOLCE2, PENK, STMN2, CERS4, ARHGEF4, ZFAT, OXTR, ARHGDIB, CCZ1, ZNF595, SGCA, KCND3, AQP1, DMTN, ZNF536, ADRA1D, TSPAN8, CHI3L1, RPH3AL, NMNAT2, ITGB2, LMF2, SERPINE2, GUCY1B1, ATF7IP2, HFE, CYP3A5, FGFR2, POU2F2, MDC1, ADIRF, GSG1, EPHX2, GBP3, GNG2, FUCA1, CD9, SUSD2, CTSK, IL33, SCUBE2, FHAD1, SLC40A1, WNT2, SBSN, IGFBP5, PLAG1, MRAP2, CPXM1, DPP4, ABCA8, GALNT15, SHISAL1, CPA4, RGL3, NPIPB15, LBH, SEMA5A, MEOX2, GPC1, CLU, NDNF, ISLR, TAFA5, NLGN1, CCDC85B, TPPP3, B3GNT5, PCP4, ADAMTS1, CFB, F2R, MYO15B, MYOCD, GULP1, SYPL2, PRIMA1, GALNT1, STK32B, TMEM150C, BEX4, PRELP, SUSD5, TMTC1, SMOC2
Column: supplementary_table_siii_final_dez134.xlsx-Sheet1-Unnamed_1
Caption: KS, while only 8 upregulated and 3 downregulated genes were X-linked genes (Fig. 2B; **Supplementary Table SIII**)  Click here for additional data file

Genes (842): MYO5C, POLA1, KLF7, TLR4, ZEB2, DPYSL5, COLEC12, CYP27A1, ZNF808, GINS1, MYH14, DIO3, CYP4X1, TMEM132B, FZD2, FSTL3, PEAR1, MCAM, TERF1, CPM, BHMT2, FLRT3, SCGB3A2, TMSB15A, THBS1, TRPC6, SH3BGRL, PLAGL1, ADAMTS9, CST1, NLGN3, RBM24, TSC22D3, COL1A1, TPM1, GPC6, HHAT, DUSP4, IL6ST, SLC2A5, PCLAF, TM7SF3, CST4, MEIS3, SH2D4A, ATAD2, CST2, ZNF662, HAPLN4, FA2H, PRSS23, MYL4, SOX2, CYP2U1, ADAMTS1, LTBP2, IGF2, BEX1, TTYH1, RHOU, BNIP3, KDM6B, EGR1, C7orf57, FAM89A, SELENBP1, ABHD12B, CGAS, CXCL1, INSYN1, DTWD2, CCZ1, MT1G, PLK2, AMIGO2, AMMECR1, TONSL, ADGRA2, WDR90, GPRC5A, SEMA6A, ARHGAP40, ICOSLG, MDGA2, PITPNM2, RASGRF2, SERPINE1, RARRES2, GALNT10, ADISSP, EFNB1, CTPS2, SLCO2A1, GADD45B, CAV1, GK, RBMS3, FAM199X, HBEGF, KITLG, PCSK9, TEF, ADAMTS5, COL7A1, NXT2, TCEAL9, APOO, HAPLN3, FGF13, MAPK4, IL17RD, GNA14, BMP1, PCYT1B, ATP11C, NLGN4X, KLHL4, ADCY5, SLIT3, RPL22L1, RAP2C, DPEP3, MAML2, TNFRSF10D, GPR143, ITGA5, KRT7, TRIML2, GABRA3, GRPR, PLP1, MYL9, F3, AFP, DNER, ATP8B3, PRTG, CTSF, SLC16A3, PF4, KEL, ALG13, RAB31, IL32, RFLNB, ANXA2, SLC34A2, ANKRD1, ANPEP, FDXR, ALDH1A3, ACOXL, DYNC1I1, CCN1, CAVIN1, PRRT3, PROS1, ZBED1, EPHA2, IGFBP3, BTBD19, EDNRB, PAK3, SLC39A8, IL1RAPL2, HEG1, CELF5, MYH2, TUBB2A, RNF138, GJC1, PNPLA4, ITPR2, NEDD4L, MAP7D2, SLC46A3, ARRB1, ERRFI1, TMEM179, ZNF440, SYP, S100A6, DUSP6, SLC7A2, PMP22, TRDN, KCND2, SDR42E1, COL3A1, RAB20, MT1H, LRRTM3, ITPRID2, PMAIP1, CDK16, LOXL4, MYL7, TP53I11, WNT3, CA11, CCDC172, SNAI2, ENPEP, PDP1, CNR1, PTPRM, RBCK1, IL11, SH3KBP1, CCDC124, NUAK1, TGFB2, SYNPO, OGFRL1, FZD5, RWDD2B, PPP1R15A, HES1, FXYD3, RBM46, UNC5C, COL5A1, CAMKV, PHLDA3, ACTC1, PPFIA4, MMP2, CDH6, TBX3, PDZD2, KCTD12, PUS7L, USP53, RNASE1, LASP1NB, TMEFF2, CYBA, CHST3, PRODH, BEX3, TMEM164, CRHBP, MYOF, NR6A1, RNF144B, EBI3, TFPI, LRCH2, GUCA1A, SCG3, APOA1, SAMD4A, GPRIN2, ZNF611, DRAM1, ZNF573, GCNT1, MBOAT1, SFXN2, KLHL15, LUM, ZNF468, ACKR3, PDK3, EIF1AX, MMP14, SMYD2, FAM124A, PPARGC1A, CD99L2, ASTN1, TTC39C, RHPN1, ASMTL, AIF1, HTR1D, ITGAV, TRAPPC2, SPP1, DTX1, LOX, QNG1, CAVIN3, DLK1, PRICKLE1, FBXL16, TCEAL3, DSP, PDYN, PIWIL2, SUSD4, PLAU, SFXN3, TM4SF1, FILIP1L, COL11A1, CHCHD2, SLC3A2, SLC12A4, EMP3, CDKN1A, PHKA2, CALD1, ZRSR2, PLPPR4, RAB32, INHBA, ACTG2, TAGLN, ANXA1, IGSF1, ECM1, UPP1, CASP9, KCTD8, NTNG1, JADE2, OPTN, LRIG1, STOX1, NKAIN1, CREB5, PFKFB4, MME, SMPD1, DLL3, P3H2, PLAAT3, P4HA1, MAP3K7CL, TNC, FBN1, GRIA4, GABRP, TK1, AKAP17A, SLC16A9, GYG2, LIMS2, GATA6, RHOBTB3, RHOBTB1, BGN, DUSP5, PHF6, ENDOD1, BMPR2, FOS, ZNF558, CADM1, RAB9A, PLAAT5, BEND4, SERPINB3, NPIPA5, UAP1L1, TNFSF9, SLC1A4, MICAL2, GREM1, CDX4, S100A14, RAB26, H2AC6, RBMS2, SCRN1, HHLA1, TCEANC, TFEB, CYP1B1, ARHGEF19, PPFIBP2, SLC15A4, PRDX2, PCDH10, TTC12, MATN3, HPRT1, BUB1, ZIC3, ADGRG2, PLS3, SLC33A2, VSNL1, SLC7A5, HACD1, S1PR3, PRAMEF12, ACTA2, GPM6B, TNFRSF10B, CDH13, FLYWCH2, CTSK, H2AX, STK26, SLC25A24, TAGLN2, DTNA, KIF26A, MIXL1, ZNF280C, CHRDL1, SLC9A6, VGLL3, SDC2, CPQ, GAL3ST4, TIMP3, KLF4, SERINC3, FRZB, EGFLAM, SERPINE2, KCNAB1, IDO1, FUNDC1, RCN3, GADD45G, PGM3, CES1, CNMD, COX7A1, BCLAF3, PADI2, TRPC4, GJD2, SPRY4, COX6B2, BICDL1, MORF4L2, RBM41, ZAP70, FOSL1, MYOCD, CCNA1, TCEAL5, CXCL5, TNFRSF10C, NOX4, KDR, TBL1X, TSPAN6, PDLIM3, LIMCH1, AADACL3, TNFRSF10A, VTN, TAC3, MT1E, MFAP5, PDGFB, COL1A2, RPS4X, CCDC160, ADAM15, SERPINB4, PDGFRB, FN1, ADAMTS8, BEX4, ZNF525, GARIN1B, SPARC, TGFB1I1, FCRL5, ZNF736, NT5E, PLXNA2, DIAPH2, ADAM19, B4GALNT4, VIM, HAND1, ST3GAL5, FRMD6, B3GAT1, EPAS1, COL9A2, ID2, RIDA, HAPLN1, EID1, CPT1A, FOXL2NB, DKK1, AQP1, MARCHF4, CCDC80, EPSTI1, SHROOM2, VENTX, TEDC1, HAS2, LYPD6, FOXQ1, FAM43A, DENND3, PABIR2, ZMAT3, USP11, NRP1, C4orf51, ARHGAP29, SLC38A4, ANK1, CENPU, IRAK4, ME3, DPPA3, SLC2A14, ERVH48-1, GATA3, TNNC1, LCP1, PLA2G4C, ITGB6, CDH8, BMPER, TRIM22, FAM171A2, ACHE, SEMA5B, CFLAR, RSPO3, NNMT, CUZD1, FBLN5, CRIM1, JUN, DHRS7B, FMOD, SULF2, MSI1, FLRT2, PAPPA, STC1, ATP1A2, LDHA, MRGPRF, COL5A2, PFKFB3, NABP1, DCAF12L1, LMNA, CD177, CYP26A1, ALPK2, CAPN6, DLC1, ARMCX2, CHGA, SVIP, PKIB, CCDC152, PCDH1, TNFSF11, SVIL, GABRG2, ADGRL4, PAQR4, SESN1, CPNE2, AXL, CLGN, OPTC, ADCY8, SVEP1, MAN1A1, PDGFA, PARM1, ITIH5, ACTA1, BTG2, IGFBP5, TCL1A, ANGPT2, IGSF11, DAB2, PSTPIP2, RBBP7, WNT5A, ITGA3, FBN2, PSMD10, CCKBR, LOC400499, CADM4, EFHD2, DUT, CDH11, RPH3AL, GASK1B, SETD7, ENOX2, NHS, CNKSR2, LOXL2, MFAP3L, APOA2, TENM2, NEBL, DPF1, HMGB3, ZNF600, CA4, BHLHE40, LRRC37A2, EID2, RIPOR1, TCEAL8, OFD1, CTHRC1, COCH, SERINC5, QTRT1, ENTPD2, COL12A1, SLC25A6, CSRP1, FBLN2, NUAK2, PLVAP, CD44, TRIM49B, TENT5A, AP1S2, PPP1R16B, MEGF10, RGL1, TFAP2C, SLC40A1, DHRS2, IGSF9, LPL, UNC5B, FOSL2, TES, SYTL2, ANXA3, ZFX, NAV3, PDGFC, PCSK5, ESAM, RADX, LAMC2, LINGO1, PPP1R3B, SLC2A3, GATM, S100A10, SOX12, SEMA3C, VCL, MEGF9, PJA1, ACTL8, PVR, MX1, DDB2, FAT4, PER3, CDHR1, MTHFD2L, CCND1, GBE1, TRAM2, KIF21B, HERC5, MYL3, ARHGEF10L, LGALS3, IKBIP, RIPOR2, TMEM47, SYAP1, COL9A3, SMAD6, CER1, C13orf42, CACHD1, AIFM1, PDE4D, PTPRZ1, CLSTN2, POLA2, ARHGAP33, GRID2, FAM110C, NTN4, TCIM, TGM2, PUDP, TMSB15B, SLIT2, PHC2, MAP7D3, IL6R, COL4A2, LRFN5, LGR5, AFAP1L2, MBNL2, STOM, MSRB3, APLNR, GAL, LY6K, NTRK3, RNF128, EGFL6, TMEM26, BAMBI, SIT1, TAFA5, SEMA6B, AHNAK, NPTX1, TNFAIP6, GDF15, AMOTL2, ADAM9, SERPINF1, ZFP57, PPFIBP1, NDRG1, GPR37, BMP4, CBX6, TNFRSF19, DSC3, PIM1, ENTREP1, EDN1, GAS7, VAV1, DCX, CLDN11, CCN2, TNFRSF11B, PCDH18, ZNF516, ARSD, CXCR4, MAMDC2, SIPA1L2, SPATA18, RGMA, GADD45A, PARD3B, PRPS1, CAMK2D, NODAL, CPT1B, DIS3L, TMPRSS2, MBP, EGFR, PLCXD1, INPP5D, CSPG5, BEX2, AKR1B10, GDPD2, TMEM88, SLC2A1, UBASH3B, ALPG, EMP1, ANOS1, VWCE, ADGRG6, RPS6KA6, LRIG3, COL8A1, TGFBI, EIF2S3, PTGR3, AFAP1, MDM2, UVRAG, TAB3, CNN1, H1-0, DPP4, LRRN4, BST2, FLNC, NPIPB4, S100A4, KLF5, C1orf94, EDA2R, GNG4, MIMS2, EPHX2, SFRP1, EOMES, TXLNG, ASF1B, COL9A1, PPP1R17, NPR1, LIF, IER3, DPEP1, SULT1A1, LPP, KHDRBS2, TMBIM1, ZFAT, POLR3GL, NGFR, ITGA11, PLOD2, DACT1, FERMT1, TFPI2, PPP2R2B, SEMA6C, SUSD1, CDH2, NPPB, DDIT4, SLC44A5, CRYBB1, KLF6, CFAP298, SLFN12, RHOB, P4HA2, CDS1, NRP2, TRIM64B, COL4A1, GCNT4, CDC42EP1, BDH1, HS6ST2, CPA4, ST3GAL1
Column: supplementary_table_siv_final_dez134.xlsx-Sheet1-Supplementary_Table_SIV_Differentially_expressed_genes_for_ips-HM1_ips-HM2_vs_ips-KS1_ips-KS2_hiPSCs_See_also_Fig_2
Caption: in KS, while 116 upregulated and 2 downregulated genes were X-linked genes (Fig. 2B; **Supplementary Table SIV**)  Click here for additional data file

Genes (848): GAL, MAP3K7CL, DRAM1, RAB32, SLC38A4, COCH, MEGF10, ZBED1, PCSK5, GPRC5A, MSRB3, SERINC3, ADAM15, BUB1, FRMD6, CXCL1, ADGRG2, EGFLAM, TEDC1, MDM2, VWCE, LOXL2, IRAK4, TMEM164, KHDRBS2, LY6K, TRIM64B, TCEAL9, NTN4, TMEM26, CAVIN3, RWDD2B, PAQR4, S1PR3, CADM1, FOXQ1, TCEANC, SLCO2A1, KIF21B, TAGLN, MFAP5, COX7A1, APOA1, MAP7D2, PLXNA2, PLOD2, S100A14, QNG1, HACD1, EBI3, MYOF, ZNF600, AMIGO2, MBOAT1, ZNF573, DPP4, COL5A1, SLC2A3, LRRN4, LYPD6, EDN1, ADAMTS8, RBMS3, NRP2, CD177, ECM1, SEMA6B, MYO5C, TNFRSF10B, CTSK, FLNC, DHRS2, FAM43A, COL3A1, TSC22D3, BNIP3, SLC33A2, CDC42EP1, PFKFB4, CD44, APOA2, TNFRSF11B, SCG3, VCL, SLIT2, TNFRSF10D, GCNT4, SEMA6C, CYBA, SLC9A6, PKIB, MYH2, TCEAL5, TENM2, RBM24, IGF2, FZD5, SULT1A1, ARHGAP29, ZIC3, ACTL8, BICDL1, HAPLN4, HFE, EPSTI1, GPC6, TGFB2, LOX, JADE2, EID1, TBC1D7, PER3, TTC12, CNKSR2, NHS, TFPI, RHOU, GATA6, PPP1R15A, DLL3, TFAP2C, IER3, NEBL, INHBA, KCND2, IGSF1, BCLAF3, ADAMTS9, MFAP3L, VSNL1, TGFBI, UNC5B, CST2, DGKK, LTBP2, SESN1, MAML2, MSI1, PTPRZ1, GAS7, SLC2A5, CDH11, RPS6KA6, ZFX, HEG1, RAB31, TAB3, DYNC1I1, SLC12A4, EMP1, PFKFB3, BMP4, ADCY5, BMPR2, TMSB15A, COL7A1, PITPNM2, GBE1, GARIN1B, CTSF, EFHD2, CCNA1, DSC3, ACHE, POLR3GL, PDYN, CHST3, PDZD2, GRIA4, AIFM1, NOX4, NPPB, SH2D4A, VAV1, C13orf42, PSTPIP2, DPPA3, KDR, GADD45B, RAB26, CRHBP, MBP, PRSS23, FLRT3, SLIT3, KCTD12, FOSL2, SFXN2, WDR90, HHLA1, MT1H, PPP1R16B, RIPOR1, ZEB2, CRIM1, NNMT, TRDN, ZMAT3, COL1A2, SNAI2, CDH13, TCEAL3, SYAP1, SLC1A4, ADGRL4, ALDH1A3, TONSL, GRID2, RBM41, BEX1, IL6ST, CXCR4, EGFR, ANOS1, AADACL3, CFAP298, SPP1, USP11, MBNL2, LRCH2, PHKA2, S100A6, SMPD1, DTNA, RHOBTB3, ENOX2, H2AC6, KITLG, AXL, GUCA1A, PVR, PNPLA4, AHNAK, CPNE2, HPRT1, P3H2, TMEM88, PPP2R2B, GPRIN2, ARHGAP33, MME, DTWD2, LRIG3, FOXL2NB, ZNF611, SLC34A2, NABP1, FCRL5, SIT1, CCDC172, FBLN2, MATN3, NODAL, FOS, ZFP57, ARHGEF10L, PRICKLE1, GRPR, TNFRSF10C, KEL, GJC1, FGF13, NPIPB4, MARCHF4, NAV3, SULF2, IGFBP5, PLA2G4C, FAM199X, LRRTM3, TRAPPC2, GINS1, IGSF9, AFAP1, FXYD3, GPR37, KLF7, BHLHE40, KDM6B, TNFSF9, ZNF736, NRP1, RBBP7, ACTG2, TMEM132B, ZFAT, PADI2, MCAM, POLA1, TNC, TMEFF2, RBCK1, SLC25A24, FAM89A, KCTD8, NUAK2, STOM, SERPINE1, SUSD1, TXNIP, IL32, GYG2, DIS3L, SERPINE2, COL8A1, FAM110C, CUZD1, CFLAR, CAPN6, LOXL4, FA2H, RHOB, GATA3, WNT5A, LGR5, HHAT, LRRC37A2, NPTX1, TTC39C, APLNR, CAVIN1, FMOD, DDB2, DSP, PDP1, NDRG1, ENPEP, LIMCH1, CASP9, DNER, CYP2U1, ITPRID2, ZRSR2, ZNF808, SETD7, ANGPT2, GNA14, RARRES2, NTNG1, GJD2, RFLNB, RAB20, CYP27A1, IGFBP3, CGAS, TENT5A, SVEP1, TCIM, PCDH10, CPT1A, PPFIBP1, PRODH, FAT4, HS6ST2, SLC44A5, CHCHD2, SPRY4, IGSF11, COL4A2, SAMD4A, PLPPR4, SLC2A14, TCL1A, ARMCX2, TAC3, MYL3, PLCXD1, OFD1, SLC7A5, ITGA5, GPR143, ASMTL, PMAIP1, EMP3, NT5E, TMEM179, AKAP17A, FLRT2, CLGN, BMPER, SLFN12, MICAL2, PMP22, DLC1, TERF1, ASF1B, TM4SF1, ZNF662, RIPOR2, AP1S2, FDXR, BEX4, BDH1, USP53, ADAM19, CCDC152, PDGFB, SLC16A3, PLAU, MMP2, ADISSP, FN1, CXCL5, MYL4, LRIG1, MT1E, RHOBTB1, SLC15A4, CREB5, CD99L2, ADGRG6, RBM46, DENND3, UHRF1, SYTL2, SLC16A9, DIAPH2, PROS1, TBX3, RAB9A, AFP, PLAAT3, TRIM22, PHF6, MTHFD2L, DPEP3, ANXA1, PIM1, LGALS3, RNF138, ST3GAL5, KLF6, CNR1, ZNF468, MDGA2, NPR1, ENTREP1, HAPLN3, SOX12, FOSL1, CA4, ZNF280C, ACTA1, SERPINF1, ARHGEF19, ASTN1, PARD3B, NPIPA5, SERINC5, SLC40A1, ADAMTS1, COL4A1, AFAP1L2, PRTG, SEMA5B, BAMBI, TRIML2, BTG2, SMAD6, COL9A3, ITGA11, ANKRD1, PRPS1, BTBD19, ZAP70, CADM4, SLC2A1, CCDC124, KLF5, ESAM, PLK2, ATP1A2, C4orf51, IL1RAPL2, LAMC2, LIMS2, CDS1, CPM, PUS7L, SCRN1, OPTN, FBN1, CCKBR, SCGB3A2, CER1, CPA4, UVRAG, ITGAV, LPP, CCN2, ATP11C, UAP1L1, DUT, INPP5D, GALNT10, FERMT1, STK26, HBEGF, ACTA2, SHROOM2, DLK1, COL11A1, AQP1, CACHD1, GABRG2, CPQ, CYP4X1, ATAD2, BST2, ENTPD2, PTGR3, SFXN3, ACTC1, COL5A2, FLYWCH2, CCDC80, SMYD2, SLC39A8, TRPC6, HMGB3, TP53I11, ANPEP, RSPO3, RHPN1, PCDH18, GASK1B, SEMA3C, MEIS3, DDIT4, RCN3, FBN2, ZNF558, ICOSLG, EPHA2, EPAS1, PAPPA, EFNB1, CDHR1, DAB2, MT1G, ARHGAP40, RGL1, ANXA2, MYL9, TMPRSS2, SERPINB3, PF4, SH3KBP1, GAL3ST4, GNG4, ARSD, PCYT1B, CDH2, PDGFRB, GABRP, MYH14, UPP1, TAGLN2, KLHL4, COL9A2, JUN, KLHL15, CBX6, PPP1R3B, TNFRSF10A, FZD2, TNFRSF19, SPARC, ZNF525, RADX, APOO, RNASE1, CCN1, B4GALNT4, ERVH48-1, WNT3, AMMECR1, LHX1, BHMT2, CTPS2, SUSD4, MX1, ALPG, PDK3, PDE4D, PGM3, EIF1AX, CSPG5, BMP1, BEX2, FAM124A, CCZ1, SIPA1L2, C7orf57, CTHRC1, CHGA, MORF4L2, CCDC160, SVIP, CA11, RIDA, PPP1R17, GDF15, P4HA2, PHC2, KCNAB1, PLVAP, RASGRF2, PLAGL1, TMBIM1, CPT1B, AMOTL2, DCAF12L1, DCX, CSRP1, FAM171A2, VIM, SH3BGRL, ALG13, CST1, PPARGC1A, BEND4, MEGF9, H2AX, TRPC4, IL17RD, LRFN5, TMSB15B, CDH6, TPM1, TGM2, ID2, F3, NR6A1, MAN1A1, CRYBB1, MAPK4, ME3, NTRK3, TEF, DKK1, TMEM47, ITIH5, EDNRB, CENPU, COL9A1, FBLN5, STC1, MRGPRF, ITPR2, CDK16, LDHA, CAMKV, TFEB, RPL22L1, COLEC12, ZNF440, CYP1B1, IKBIP, CALD1, NUAK1, VTN, TRAM2, HTR1D, MMP14, EGR1, CHRDL1, PLAAT5, BEX3, TM7SF3, ACKR3, PDLIM3, IL6R, PPFIA4, ITGA3, FRZB, SYNPO, CES1, CDX4, NEDD4L, CLSTN2, DUSP6, PRAMEF12, PDGFA, TNNC1, TNFSF11, C1orf94, TXLNG, VENTX, TLR4, CAMK2D, SVIL, GABRA3, TIMP3, SLC3A2, ERRFI1, KRT7, PSMD10, HAND1, SEMA6A, INSYN1, TGFB1I1, ANXA3, LPL, LASP1NB, RNF128, PCDH1, GADD45A, MIXL1, AIF1, EID2, TRIM49B, COX6B2, MYL7, COL1A1, DACT1, P4HA1, KLF4, NLGN3, ANK1, TES, H1-0, OGFRL1, SDC2, TAFA5, PPFIBP2, SLC25A6, PRRT3, GATM, CST4, THBS1, MIMS2, S100A10, GCNT1, SOX2, DTX1, GDPD2, ST3GAL1, SDR42E1, DHRS7B, DIO3, PJA1, ENDOD1, CYP26A1, DUSP5, ADAMTS5, ITGB6, NEFL, PABIR2, B3GAT1, TFPI2, FUNDC1, UNC5C, NKAIN1, IDO1, GREM1, RPS4X, AKR1B10, ACOXL, SLC7A2, EOMES, POLA2, IL11, EPHX2, ZNF516, RPH3AL, BGN, SERPINB4, HES1, HAS2, CDKN1A, PTPRM, CNMD, TNFAIP6, MAP7D3, PLP1, TTYH1, RAP2C, KIF26A, S100A4, CNN1, OPTC, LMNA, MAMDC2, EGFL6, FBXL16, PDGFC, TSPAN6, NLGN4X, STOX1, PCLAF, CLDN11, SPATA18, PCSK9, GPM6B, PLS3, PIWIL2, ADGRA2, PUDP, ABHD12B, DPEP1, TCEAL8, ARRB1, LCP1, MYOCD, CDH8, ADAM9, FILIP1L, CELF5, EIF2S3, SLC46A3, PRDX2, PARM1, SFRP1, LIF, FSTL3, TBL1X, UBASH3B, PAK3, ATP8B3, SYP, COL12A1, TUBB2A, LINGO1, PHLDA3, RGMA, GK, GADD45G, VGLL3, NGFR, CAV1, RNF144B, LUM, HAPLN1, HERC5, DUSP4, DPYSL5, DPF1, ALPK2, QTRT1, EDA2R, NXT2, SELENBP1, RBMS2, CCND1, TK1, PEAR1, ADCY8
Column: supplementary_table_siv_final_dez134.xlsx-Sheet1-Unnamed_1
Caption: in KS, while 116 upregulated and 2 downregulated genes were X-linked genes (Fig. 2B; **Supplementary Table SIV**)  Click here for additional data file

Paper: PMC6894010
